Paper: PMC2881025
Gene lists read by software from the paper's tables and supplementary files (Rummagene). Names were converted to human gene symbols, whatever the organism studied; row order is not kept.

Column: 1471-2164-11-286.nxml--Factor; 1471-2164-11-286.nxml--Transcription_factor
Caption: in the preferred classes (see Figure 6). More detailed results are given in Table **8**  Distribution of motifs across mosaic classesGABPNRSFSRFNFKBTCF7L2SREBP1GATA1TR4ZNF263cFosMaxNF-E2YY1STAT1CTCFsp1p53Average of above
Genes (11): ZNF263, SREBF1, SRF, GATA1, CTCF, STAT1, NR2C2, YY1, TCF7L2, NFE2, REST
